Gene lists read by software from the paper's tables and supplementary files (Rummagene). Names were converted to human gene symbols, whatever the organism studied; row order is not kept.

Genes (61): ACER2 ALDH3A2 BANF1 BOLA2 CACYBP CBX5 CHRNA5 CIP2A CMTM3 COPS7A CSTF3 CTCFL DCTPP1 E4F1 EIF4A1 ELOF1 EPHX1 FABP7 FAM32A HTRA2 ISG15 MACROH2A1 MARCHF6 MRPL2 MRPL34 MRPL35 MRPL43 MRPL55 MRPS24 MRPS33 NDUFA1 NDUFA3 NLE1 NTMT1 PAXIP1 PDCD10 PLEKHO1 PLIN5 POSTN PPP1R12B PRDM14 PRICKLE4 PRMT5 RAB13 RABEPK RHBDL2 RPL36 RPL36AL SDHC SERF1B SRI TDG TMEM160 TMEM177 TOMM34 TRAPPC2L TUBB2A VAMP8 WASF2 YARS2 ZNF682
Column: srep07749-s1.xls-ST1-diff_expressed_genes-No_DNA_damage_response_and_negligible_genome-wide_transcriptional_changes_in_human_embryonic_stem_cells_exposed_to_terahertz_radiation; srep07749-s1.xls-ST1-diff_expressed_genes-Unnamed_12; srep07749-s1.xls-ST3-bidirectional_promotors-No_DNA_damage_response_and_negligible_genome-wide_transcriptional_changes_in_human_embryonic_stem_cells_exposed_to_terahertz_radiation
Caption: Supplementary InformationSupplementary Tables 1, 2, 3

Genes (63): ACER2 ALDH3A2 BANF1 BOLA2 CACYBP CBX5 CHRNA5 CIP2A CMTM3 COPS7A CSTF3 CTCFL DCTPP1 E4F1 EIF4A1 ELOF1 EPHX1 FABP7 FAM32A HTRA2 ISG15 MACROH2A1 MRPL2 MRPL34 MRPL35 MRPL43 MRPL55 MRPS24 MRPS33 MYDGF NDUFA1 NDUFA3 NLE1 NTMT1 PAXIP1 PDCD10 PLEKHO1 PLIN5 POSTN PPP1R12B PRDM14 PRICKLE4 PRMT5 RAB13 RABEPK REX1BD RHBDL2 RPL36 RPL36AL SDHC SERF1B SRI TDG TMEM160 TMEM177 TOMM34 TRAPPC2L TUBB2A VAMP8 WASF2 WDR83OS YARS2 ZNF682
Column: srep07749-s1.xls-ST1-diff_expressed_genes-Unnamed_18
Caption: Supplementary InformationSupplementary Tables 1, 2, 3

Genes (60): ACER2 ALDH3A2 BANF1 BOLA2 CACYBP CBX5 CHRNA5 CMTM3 COPS7A CSTF3 CTCFL DCTPP1 E4F1 EIF4A1 ELOF1 EPHX1 FABP7 FAM32A HTRA2 ISG15 MACROH2A1 MARCHF6 MRPL2 MRPL34 MRPL35 MRPL43 MRPL55 MRPS24 MRPS33 NDUFA1 NDUFA3 NLE1 NTMT1 PAXIP1 PDCD10 PLEKHO1 PLIN5 POSTN PPP1R12B PRDM14 PRICKLE4 PRMT5 RAB13 RABEPK RHBDL2 RPL36 RPL36AL SDHC SERF1B SRI TDG TMEM160 TMEM177 TOMM34 TRAPPC2L TUBB2A VAMP8 WASF2 YARS2 ZNF682
Column: srep07749-s1.xls-ST2-ubiq_expressed_genes-No_DNA_damage_response_and_negligible_genome-wide_transcriptional_changes_in_human_embryonic_stem_cells_exposed_to_terahertz_radiation
Caption: Supplementary InformationSupplementary Tables 1, 2, 3

Paper: PMC4291560
